Paper: PMC12873191
Source: Rummagene, which extracts columns of genes from supplementary tables. Genes are given as human symbols even where the study used another organism, and not in the table's order.

Column: 41598_2026_35271_MOESM10_ESM.csv--symbol
Genes (590): ABRAXAS1 ABRAXAS2 ACACA ACLY ACTB ACTL6A ACTR5 ACTR8 ADRB2 ADRM1 AKT1 ALB ALDOA ANXA2 APC AR ARRB1 ARRB2 ASXL1 ASXL2 ASXL3 ATAD5 ATM ATP1A1 ATP5F1A ATXN2 ATXN3 ATXN3L ATXN7 ATXN7L3 AURKB AXIN1 AXIN2 BABAM1 BABAM2 BAG6 BAP1 BARD1 BCL2L11 BCL3 BECN1 BEND3 BIRC2 BIRC3 BRCA1 BRCC3 CASP8 CAT CCNA1 CCNA2 CCNB1 CCP110 CD274 CDC20 CDC25A CDK1 CEP78 CFTR CHEK1 CHTOP CHUK CLSPN COPA COPS5 CTNNB1 CXCR4 CYLD DCD DDB1 DDB2 DDX1 DDX17 DDX24 DDX3X DDX3Y DDX5 DHX15 DHX30 DHX9 DIO2 DNAJA1 DNMT1 DSC1 EEF1A1 EEF1G EEF2 EFTUD2 EGFR EIF3A EIF3B EIF3C EIF3L EIF4A1 EIF4A3 EIF4B EIF4G1 ENO1 ENY2 EP300 EPOP EPRS1 ERCC6 ESR1 FADD FANCD2 FANCI FANCL FASN FBL FGR FKBP8 FLNA FMR1 FOXK1 FOXK2 FOXM1 FOXO4 FUS GATA3 GIGYF2 GSK3B GTPBP4 H1-2 H2AC1 H2AC11 H2AC12 H2AC13 H2AC14 H2AC15 H2AC16 H2AC17 H2AC18 H2AC19 H2AC20 H2AC21 H2AC25 H2AC4 H2AC6 H2AC7 H2AC8 H2AX H2BC1 H2BC10 H2BC11 H2BC12 H2BC12L H2BC13 H2BC14 H2BC15 H2BC17 H2BC18 H2BC21 H2BC26 H2BC3 H2BC4 H2BC5 H2BC6 H2BC7 H2BC8 H2BC9 HAS2 HCFC1 HDAC1 HELLS HGS HIF1A HLTF HNRNPA1 HNRNPA2B1 HNRNPC HNRNPD HNRNPF HNRNPH1 HNRNPM HNRNPR HNRNPU HSP90AA1 HSPA1A HSPA4 HSPA5 HSPA8 HSPA9 HUWE1 IDE IFIH1 IKBKB IKBKG IL33 ILF2 ILF3 IMMT INO80 INO80B INO80C INO80D INO80E IRS4 ITCH JOSD1 JOSD2 KAT2A KAT2B KAT5 KDF1 KDM1A KDM1B KEAP1 KIF11 KPNB1 LAMTOR1 LARP1 LDHA LMNB1 LRPPRC MAP3K7 MAPK1 MAPK3 MAT2B MATR3 MAVS MBD5 MBD6 MCL1 MCM7 MCRS1 MDM2 MDM4 MFN2 MINDY4 MINDY4B MKI67 MTHFD1 MTOR MUL1 MYBBP1A MYC MYH9 MYSM1 NDUFS1 NDUFS2 NDUFS3 NEDD4 NEDD8 NFE2L2 NFKB1 NFKBIA NFRKB NLRP3 NOD1 NOD2 NOP53 NOP56 NOTCH1 NPM1 NUCLEOLIN NUMA1 NUP214 OTUB1 OTUB2 OTUD1 OTUD3 OTUD4 OTUD5 OTUD6A OTUD6B OTUD7A OTUD7B OTULIN PARK7 PARP1 PC PCBP1 PCCA PCNA PGK1 PHLPP1 PIK3C3 PKM PLEC POLB PPIA PPP1CC PRDX2 PRKAA1 PRKDC PRKN PRMT5 PRPF3 PRPF31 PRPF40A PRPF8 PRRC2C PSMA1 PSMA2 PSMA3 PSMA4 PSMA5 PSMA6 PSMA7 PSMB1 PSMB2 PSMB3 PSMB4 PSMB5 PSMB6 PSMB7 PSMC1 PSMC2 PSMC3 PSMC4 PSMC5 PSMC6 PSMD1 PSMD11 PSMD12 PSMD13 PSMD14 PSMD2 PSMD3 PSMD4 PSMD6 PSMD7 PSMD8 PSME2 PSPC1 PTEN PTMA PTRH2 RAB7A RACK1 RAD23A RAD23B RAD51AP1 RAN RANBP2 RBM14 RBM25 RBMX RCE1 RHOA RHOT1 RICTOR RIGI RIPK1 RIPK2 RNF123 RNF128 RNF135 RNF146 RNF20 RNF220 RPL10A RPL11 RPL13 RPL14 RPL17 RPL18 RPL18A RPL23A RPL24 RPL3 RPL4 RPL5 RPL6 RPL7 RPL7A RPL8 RPL9 RPLP0 RPN1 RPS10 RPS15A RPS16 RPS18 RPS19 RPS2 RPS27A RPS3 RPS3A RPS4X RPS6 RPS7 RPS8 RPSA RTRAF RUVBL1 S100A8 S100A9 SART3 SELENBP1 SEM1 SENP1 SENP2 SENP8 SERBP1 SF3B1 SF3B3 SFPQ SFXN1 SGF29 SHMT1 SHMT2 SIAH2 SIRT6 SIRT7 SKP2 SLC16A1 SLC25A11 SLC25A3 SLC25A5 SLC25A6 SMAD1 SMAD2 SMAD3 SMAD4 SMAD7 SMURF2 SNAI1 SNRNP200 SNX3 SPATA2 SPRTN SPTBN1 SQSTM1 SRC SRMS SRRT SRSF1 SRSF2 SRSF5 SRSF7 STAM STAM2 STAMBP STAMBPL1 SUDS3 SUPT16H SUPT3H TAB1 TAB2 TADA2B TADA3 TAF10 TAF9B TANK TAX1BP1 TBC1D16 TBK1 TCP1 TFPT TGFB1 TGFBR1 TGFBR2 TNF TNFAIP3 TNIP1 TNIP2 TNIP3 TNKS TNKS2 TOMM20 TOMM70 TOP2A TP53 TRA2A TRAF2 TRAF3 TRAF6 TRAP1 TRIM21 TRIM25 TRIM28 TRIM4 TRIP12 TRRAP TUBB TUFM U2SURP UBA1 UBA52 UBB UBC UBE2D1 UBE2D3 UBE2L3 UBE2N UBL4A UBXN1 UCHL1 UCHL3 UCHL5 UFD1 UHRF1 UIMC1 UQCRC2 USP1 USP10 USP11 USP12 USP13 USP14 USP15 USP16 USP17L1 USP17L10 USP17L11 USP17L12 USP17L13 USP17L15 USP17L17 USP17L18 USP17L19 USP17L2 USP17L20 USP17L21 USP17L22 USP17L23 USP17L24 USP17L25 USP17L26 USP17L27 USP17L28 USP17L29 USP17L3 USP17L30 USP17L4 USP17L5 USP17L7 USP17L8 USP18 USP19 USP2 USP20 USP21 USP22 USP24 USP25 USP26 USP27X USP28 USP29 USP3 USP30 USP31 USP32 USP33 USP34 USP35 USP36 USP37 USP38 USP39 USP4 USP40 USP42 USP44 USP45 USP46 USP47 USP48 USP49 USP5 USP50 USP51 USP53 USP54 USP6 USP7 USP8 USP9X USP9Y VCP VCPIP1 VDAC1 VDAC2 VDAC3 WDR20 WDR48 XRCC5 XRCC6 XRN2 YBX1 YOD1 YWHAQ YY1 ZBTB16 ZC3H12A ZEB1 ZNF281 ZRANB1

Column: 41598_2026_35271_MOESM11_ESM.csv--x
Genes (482): ACACA ACLY ACTB ACTL6A ACTR5 ACTR8 ADRB2 ADRM1 AKT1 ALB ALDOA ANXA2 APC AR ARRB1 ARRB2 ASXL1 ASXL2 ASXL3 ATAD5 ATM ATP1A1 ATXN2 ATXN3 ATXN3L ATXN7 ATXN7L3 AURKB AXIN1 AXIN2 BABAM1 BAG6 BAP1 BARD1 BCL2L11 BECN1 BEND3 BIRC2 BIRC3 BRCA1 BRCC3 CASP8 CAT CCNA1 CCNA2 CCNB1 CCP110 CD274 CDC20 CDC25A CDK1 CEP78 CFTR CHEK1 CHTOP CHUK CLSPN COPA COPS5 CTNNB1 CXCR4 CYLD DCD DDB1 DDB2 DDX1 DDX17 DDX24 DDX3X DDX3Y DDX5 DHX15 DHX30 DHX9 DIO2 DNAJA1 DNMT1 DSC1 EEF1A1 EEF2 EFTUD2 EGFR EIF3A EIF3B EIF3C EIF3L EIF4A3 EIF4B EIF4G1 ENO1 ENY2 EP300 ERCC6 ESR1 FADD FANCD2 FANCI FANCL FASN FBL FGR FKBP8 FLNA FMR1 FOXK1 FOXK2 FOXM1 FOXO4 FUS GATA3 GIGYF2 GSK3B GTPBP4 HAS2 HCFC1 HDAC1 HELLS HGS HIF1A HLTF HNRNPA1 HNRNPA2B1 HNRNPC HNRNPD HNRNPF HNRNPH1 HNRNPM HNRNPR HNRNPU HSP90AA1 HSPA4 HSPA5 HSPA9 HUWE1 IDE IFIH1 IKBKB IKBKG IL33 ILF2 ILF3 IMMT INO80 INO80B INO80C INO80D INO80E IRS4 ITCH JOSD1 JOSD2 KAT2A KAT2B KAT5 KDF1 KDM1A KDM1B KEAP1 KIF11 KPNB1 LAMTOR1 LARP1 LDHA LMNB1 LRPPRC MAP3K7 MAPK1 MAPK3 MAT2B MATR3 MAVS MBD5 MBD6 MCL1 MCM7 MCRS1 MDM2 MDM4 MFN2 MKI67 MTHFD1 MTOR MUL1 MYBBP1A MYC MYH9 MYSM1 NDUFS1 NDUFS2 NDUFS3 NEDD4 NEDD8 NFE2L2 NFKB1 NFKBIA NFRKB NLRP3 NOD1 NOD2 NOTCH1 NPM1 NUCLEOLIN NUMA1 NUP214 OTUB2 OTUD1 OTUD3 OTUD4 OTUD5 OTUD6B OTUD7A OTUD7B OTULIN PARK7 PARP1 PC PCBP1 PCCA PCNA PGK1 PHLPP1 PIK3C3 PKM PLEC POLB PPIA PPP1CC PRDX2 PRKAA1 PRKDC PRMT5 PRPF3 PRPF31 PRPF40A PRPF8 PRRC2C PSMA1 PSMA2 PSMA3 PSMA4 PSMA5 PSMA7 PSMB1 PSMB2 PSMB3 PSMB4 PSMB5 PSMB6 PSMB7 PSMC1 PSMC2 PSMC3 PSMC4 PSMC5 PSMC6 PSMD1 PSMD11 PSMD12 PSMD13 PSMD14 PSMD2 PSMD3 PSMD4 PSMD6 PSMD7 PSMD8 PSPC1 PTEN PTMA PTRH2 RAB7A RAD23A RAD23B RAD51AP1 RAN RANBP2 RBM14 RBM25 RCE1 RHOA RHOT1 RICTOR RIPK1 RIPK2 RNF123 RNF128 RNF135 RNF146 RNF20 RNF220 RPL10A RPL11 RPL14 RPL18 RPL23A RPL24 RPL3 RPL6 RPL7 RPL8 RPL9 RPLP0 RPN1 RPS10 RPS15A RPS16 RPS18 RPS19 RPS27A RPS3 RPS4X RPS6 RPS7 RPS8 RUVBL1 S100A8 S100A9 SART3 SELENBP1 SENP1 SENP2 SENP8 SERBP1 SF3B1 SF3B3 SFPQ SFXN1 SHMT1 SHMT2 SIAH2 SIRT6 SIRT7 SKP2 SLC16A1 SLC25A11 SLC25A3 SLC25A5 SLC25A6 SMAD1 SMAD2 SMAD3 SMAD4 SMAD7 SMURF2 SNAI1 SNRNP200 SNX3 SPATA2 SPRTN SPTBN1 SQSTM1 SRC SRMS SRRT SRSF1 SRSF5 SRSF7 STAM STAM2 STAMBP STAMBPL1 SUDS3 SUPT16H SUPT3H TAB1 TAB2 TADA2B TADA3 TAF10 TAF9B TANK TAX1BP1 TBC1D16 TBK1 TFPT TGFB1 TGFBR1 TGFBR2 TNF TNFAIP3 TNIP1 TNIP2 TNIP3 TNKS TNKS2 TOMM20 TOP2A TP53 TRA2A TRAF2 TRAF3 TRAF6 TRAP1 TRIM21 TRIM25 TRIM28 TRIM4 TRIP12 TRRAP TUBB TUFM U2SURP UBA1 UBA52 UBB UBC UBE2D1 UBE2D3 UBE2L3 UBE2N UBL4A UBXN1 UCHL1 UCHL3 UCHL5 UHRF1 UIMC1 UQCRC2 USP1 USP10 USP11 USP12 USP13 USP14 USP16 USP18 USP19 USP2 USP20 USP21 USP22 USP24 USP25 USP26 USP27X USP28 USP29 USP3 USP30 USP31 USP32 USP33 USP34 USP35 USP36 USP37 USP38 USP39 USP4 USP40 USP42 USP44 USP45 USP46 USP47 USP48 USP49 USP5 USP51 USP53 USP54 USP7 USP8 USP9X USP9Y VCP VCPIP1 VDAC1 VDAC2 VDAC3 WDR20 WDR48 XRCC5 XRCC6 XRN2 YBX1 YOD1 YWHAQ YY1 ZBTB16 ZNF281 ZRANB1

Column: 41598_2026_35271_MOESM12_ESM.csv--Gene
Genes (46): ADORA2A BTLA BTNL2 CD160 CD200 CD200R1 CD244 CD27 CD274 CD276 CD28 CD40 CD40LG CD44 CD48 CD70 CD80 CD86 CTLA4 HAVCR2 HHLA2 ICOS ICOSLG IDO1 IDO2 KIR3DL1 LAG3 LAIR1 LGALS9 NRP1 PDCD1 TIGIT TMIGD2 TNFRSF14 TNFRSF18 TNFRSF25 TNFRSF4 TNFRSF8 TNFRSF9 TNFSF14 TNFSF15 TNFSF18 TNFSF4 TNFSF9 VSIR VTCN1

Column: 41598_2026_35271_MOESM13_ESM.csv--Genes
Genes (30): AGER AIM2 BCL2 CALR CASR CGAS CLEC4E CLEC7A FPR1 FPR2 HMGB1 HMGN1 HSP90AA1 HSPA4 IFIH1 IL1A IL33 NLRP3 P2RX7 P2RY2 PANX1 PPIA RIGI ROCK1 TLR2 TLR3 TLR4 TLR7 TLR9 TREM1

Column: 41598_2026_35271_MOESM14_ESM.csv--Gene_Symbol
Genes (22): HFE HLA-A HLA-B HLA-C HLA-DMA HLA-DMB HLA-DOA HLA-DOB HLA-DPA1 HLA-DPB1 HLA-DQA1 HLA-DQA2 HLA-DQB1 HLA-DQB2 HLA-DRA HLA-DRB1 HLA-DRB3 HLA-DRB4 HLA-DRB5 HLA-E HLA-F HLA-G

Column: 41598_2026_35271_MOESM16_ESM.csv--x
Genes (66): ACTA2 ACTG2 AEBP1 AOC3 APOD APOE ASPN BGN C1S C3 CALD1 CCDC80 CCL21 CLU CNN1 COL10A1 COL1A1 COL1A2 COL3A1 COL6A2 COMP CRYAB DCN DES DPYSL3 FABP4 FBLN1 FHL1 FLNA FN1 FNDC1 FXYD6 GREM1 HSPB6 HSPB7 IGFBP5 ISLR LMOD1 LUM MFAP4 MGP MYH11 MYL9 MYLK NNMT PDLIM3 PIGR PLN POSTN PRELP REG3A SERPING1 SFRP2 SFRP4 SPARCL1 SPOCK1 SPP1 SULF1 SYNPO2 TAGLN THBS2 THBS4 TIMP2 TNS1 TPM2 UCHL1
